Paper: PMC11806810
Source: Rummagene, which extracts columns of genes from supplementary tables. Genes are given as human symbols even where the study used another organism, and not in the table's order.

Column: 40001_2025_Article_2271.nxml-Table_3-Unnamed_0
Genes (16): LAMP3, RGS1, PTGIS, KRT35, SERPINA3, TUBB2B, EDIL3, P2RY6, KRT71, HAS2, TCHH, RYR2, PKNOX2, COL17A1, FDCSP, KCTD8
